Paper: PMC7573309
Gene lists read by software from the paper's tables and supplementary files (Rummagene). Names were converted to human gene symbols, whatever the organism studied; row order is not kept.

Column: fcell-08-545089.nxml--Gene
Caption: potential pharmacological targets, fulfilling the requirements for a fast and safe drug repositioning strategy (**Table 7**)  Summary of drugs potentially relevant for COVID-19 chosen via the data-driven drug repositioning strategyEGFRERBB2FLNALYNSRCCALRSOD1MAPTCOMTMTORTFRCTBK1ICAM1CD209FGFR1LDHAAPPCTNNB1
Genes (15): SLC6A4, GAPDH, APP, MTOR, NTRK1, TOR1A, APOE, SQSTM1, DNM1L, PPARG, LRRK2, CAVIN1, TNFAIP3, LDHA, COMT

Column: fcell-08-545089.nxml--Target_gene
Genes (18): TFRC, TBK1, SRC, APP, LYN, ICAM1, LDHA, CALR, CTNNB1, CD209, MAPT, FGFR1, ERBB2, MTOR, SOD1, FLNA, EGFR, COMT
